Paper: PMC12019183 (part 2 of 2)
Gene lists read by software from the paper's tables and supplementary files (Rummagene). Names were converted to human gene symbols, whatever the organism studied; row order is not kept.

Column: 41598_2025_96711_MOESM1_ESM.xls-Table_S7_UKB-Supplemental_Table_7_Causal_effects_of_cell_aging-related_genes_expression_on_endometriosis_in_the_replication_dataset_from_the_UKB_database; 41598_2025_96711_MOESM1_ESM.xls-Table_S7_UKB-Unnamed_2; 41598_2025_96711_MOESM1_ESM.xls-Table_S7_UKB-Unnamed_23
Genes (625): ABCB1, ABCC6, ABI3, ABI3BP, ACER2, ACKR1, ACLY, ADCK5, AGO2, AHR, AKR1B1, AKT1, AKT3, AKTIP, ALDH2, ALKBH3, ALOX15B, ANAPC1, ANXA5, APEX1, ARF1, ARID1A, ARID3A, ARID4B, ARPC1B, ARRB1, ASAH1, ASF1A, ASPH, ASXL2, ATF3, ATF6, ATF7IP, ATG10, ATG12, ATG16L1, ATG4D, ATG5, ATG7, ATM, ATP6V0A2, ATRAID, ATXN10, AURKA, AURKB, AXL, BAG3, BAP1, BAZ1A, BCL2, BCL2L1, BCL2L2, BCL3, BCL6, BECN1, BHLHE40, BIN1, BIRC5, BLK, BLVRA, BMP4, BMPR2, BMS1, BNIP3L, BRAF, BRCA1, BRD7, BRIP1, BTG1, BTG2, BTG3, CAPNS1, CARF, CARM1, CASP2, CAVIN1, CBS, CBX5, CBX7, CBX8, CCL2, CCN2, CCNA2, CCNB1, CCND1, CCND3, CD28, CD34, CD82, CDC25A, CDC45, CDC7, CDCA2, CDCA4, CDH1, CDK18, CDK2, CDK2AP1, CDK4, CDK5R1, CDK6, CDKN1A, CDKN1B, CDKN1C, CDKN2A, CDKN2AIP, CDKN2B, CEBPB, CEBPG, CHAF1B, CHD5, CHEK1, CHEK2, CHUK, CIP2A, CKAP2, CKB, CLPP, CLU, CNOT6, CNOT6L, CPT1C, CREG1, CRISPLD2, CSNK1A1, CSNK2A1, CTH, CTNNAL1, CTNNB1, CTSB, CTSD, CUX1, CXCL1, CXCR2, CYB5R3, DDAH2, DDB2, DDIT4, DEK, DEPTOR, DGCR8, DHCR24, DICER1, DIDO1, DMTF1, DNMT1, DNMT3A, DNMT3B, DOT1L, DPP4, DPY30, DTL, DUSP1, DUSP16, DUSP3, DUSP6, DYRK1A, E2F3, EEF1E1, EGLN1, EGR2, EHMT2, EID3, EIF2AK2, EIF2AK3, EIF4E, EIF4G2, ELOA, ENDOG, ENG, ENO1, ENTPD7, EP300, EPAS1, EPOR, ERBB2, ERCC1, ERRFI1, ESR1, ETS1, ETS2, ETV6, EZH2, FANCD2, FASN, FASTK, FBXO22, FBXO31, FBXO4, FBXO5, FDPS, FGFR1, FGFR2, FIS1, FLT1, FNTB, FOS, FOXO1, FOXQ1, FSCN1, FXN, GADD45G, GAPDH, GDF15, GEMIN2, GGCT, GLI1, GMNN, GMPS, GNG11, GNMT, GRK4, GRK6, GRN, GRSF1, GSK3B, HAS1, HAUS4, HDAC1, HDAC3, HDAC4, HDAC7, HELLS, HIF1A, HIPK2, HIVEP1, HJURP, HK3, HMGB1, HMGB2, HMGCR, HNRNPA1, HNRNPAB, HOPX, HOXA9, HRAS, HS2ST1, HSF1, HSP90AA1, HSP90AB1, HSPA5, HSPB1, HTRA1, IFI16, IFNG, IGFBP3, IGFBP7, IL1R1, IL1RN, IL24, IL6, ILF3, ILK, IMMT, INCENP, ING1, ING2, ING5, INPP4B, IRAK4, IRF1, IRF3, IRF5, IRF7, ITGB3, ITPK1, ITPKB, ITPR1, ITPR2, ITPR3, ITSN2, JAK2, JPT1, JUN, JUNB, KAT5, KCNJ12, KDM1A, KDM2B, KDM4A, KDM4C, KDM5B, KDM6B, KEAP1, KIF11, KL, KLF4, KNDC1, LATS2, LAYN, LBR, LCN2, LGALS3, LIMA1, LIMK1, LIN52, LIN54, LIN9, LMNA, LMNB1, LOX, LOXL2, LPAR1, LPAR3, LRRK2, MAD1L1, MAD2L1, MAF, MAGOHB, MAP2K1, MAP2K2, MAP2K3, MAP3K14, MAP3K5, MAP3K6, MAP3K7, MAP4K1, MAPK1, MAPK14, MAPK9, MAPKAPK5, MARCHF5, MATK, MAVS, MCL1, MCM3AP, MCM7, MCRS1, MDC1, MDH1, MDM2, ME1, ME2, MEF2A, MEN1, MEOX1, METTL14, MIF, MINK1, MITF, MKRN1, MME, MMP9, MOB3A, MORC3, MRTFA, MRTFB, MST1, MTDH, MTHFD2, MTOR, MUC4, MUS81, MVK, MVP, MYBBP1A, MYBL2, MYC, MYD88, MYLK, NACC1, NADK, NAMPT, NBN, NBR1, NCAPG2, NCAPH2, NDRG1, NDST2, NEDD4, NEK1, NEK4, NEK6, NEK9, NF1, NFE2L2, NFKBIA, NINJ1, NLRX1, NOTCH1, NQO1, NR1H2, NRAS, NRF1, NSUN2, NUAK1, NUAK2, NUDT5, OGG1, OPA1, OXTR, P2RY14, P3H1, PAK2, PAK4, PAPSS2, PARK7, PARP1, PATZ1, PAX8, PBRM1, PDCD10, PDCD11, PDCD4, PDGFB, PDZD2, PEA15, PEBP1, PES1, PEX19, PHB2, PHGDH, PIK3C2A, PIK3CA, PIK3R5, PIM1, PIN1, PINK1, PINX1, PLD2, PLK1, PML, PMVK, PNPT1, POU5F1, PPARG, PPARGC1A, PPIB, PPM1B, PPP1R13B, PPP2R1A, PPP2R5A, PRKCD, PRKCH, PRKD1, PRKD2, PRMT6, PRPF19, PSMA2, PSMB1, PSMB5, PTEN, PTGS2, PTK2, PTPN1, PTTG1, PURB, PYGL, RACGAP1, RAD21, RAD23B, RAD51C, RAF1, RAN, RAP1GAP, RARB, RASSF1, RASSF4, RB1, RBBP4, RBL1, RBL2, RBM38, RBM39, RBPJ, RCC1, RECK, RELA, RELB, RNASEH2A, RNASEH2B, RNASEL, RPL11, RPS14, RPS6KB1, RPS9, RPTOR, RRAD, RRAS2, RRM1, RRM2B, RRP8, RTN4, RUNX1, RUVBL2, S100A6, SAMHD1, SAT2, SELENBP1, SELENOH, SENP1, SENP7, SERPINB2, SERPINE1, SETD1A, SFN, SFRP1, SGK1, SIAH1, SIK1, SIN3B, SIRT1, SIRT2, SIRT3, SIRT6, SKP2, SLC16A7, SLC31A2, SLC5A2, SMAD1, SMAD2, SMAD3, SMAD5, SMAD6, SMARCA2, SMARCA4, SMARCB1, SMARCD1, SMC2, SMG1, SMURF2, SOCS1, SOD1, SORBS2, SOX4, SP1, SPAG9, SPARC, SPHK1, SPI1, SPOP, SRC, SREBF1, SRF, SRSF2, SRSF3, STAT1, STAT3, STAT5A, STAT5B, STAT6, STIM1, STK32C, STK4, STK40, STN1, SUMO2, SUMO3, SUPT5H, SUZ12, SYK, SYT1, TACC3, TAGLN, TBK1, TBPL1, TERF2, TFG, TGFB1I1, TGFB2, TGFBI, TGFBR1, TGFBR2, THRB, TIGAR, TIMELESS, TLR10, TLR2, TLR3, TLR4, TMEM9B, TNFSF13, TOM1, TOP3A, TOPBP1, TP53, TP53BP1, TP53BP2, TP53I3, TP53INP1, TP63, TPP1, TPR, TRA2B, TRDMT1, TRIM28, TRPM7, TRRAP, TSC22D1, TTK, TXN, TYK2, TYMS, UBE2C, UBE2I, UBE2N, UBTD1, ULK3, USP1, USP28, UTP6, VCAN, VDR, VEGFA, VENTX, WEE1, WIPI1, WNT16, WRN, WSB1, WWP1, XAF1, XPC, XPO1, YEATS4, YPEL3, YWHAB, YWHAZ, ZDHHC3, ZEB1, ZMAT3, ZMPSTE24, ZMYND11, ZNF148, ZNF217

Column: 41598_2025_96711_MOESM1_ESM.xls-Table_S8_GCST90269970-Supplemental_Table_8_Causal_effects_of_cell_aging-related_protein_levels_on_endometriosis_in_the_discovery_dataset; 41598_2025_96711_MOESM1_ESM.xls-Table_S8_GCST90269970-Unnamed_22; 41598_2025_96711_MOESM1_ESM.xls-Table_S9_FinnGen-Unnamed_23
Genes (109): AGT, AKR1B1, ALDH2, ALKBH3, ALOX15B, ANXA5, APEX1, ARG2, ARPC1B, ARRB1, ASF1A, ASPH, BIN1, BLVRA, CDKN1B, CREG1, CRISPLD2, CTSB, CTSD, CXCL1, DPY30, EGLN1, ENG, EPHA5, FASN, FGFR1, FGFR3, FIS1, FOXO3, GAPDH, GDF15, GNMT, GRN, HNRNPAB, HSF1, HSPA1A, HSPB1, HTRA1, IGFBP1, IGFBP3, IGFBP7, IL1R1, IL1RN, IRAK4, IRF3, KDR, KL, LAYN, LGALS3, LIMA1, MAD1L1, MAP2K1, MAPK12, MAPK9, MCL1, MDH1, MDK, MET, MIF, MMP7, MMP9, MST1, MTHFD2, NADK, NHEJ1, NOTCH1, NQO1, NTN4, NUDT5, NUTF2, PAK4, PARK7, PBRM1, PEBP1, PIK3CA, PLA2G2A, PLA2R1, PMVK, PSMB1, PYGL, RAD23B, RBP1, RRAS2, RRM2B, S100A6, SAT2, SERPINE1, SFRP1, SIRT3, SMAD1, SPARC, SPHK1, STAT3, STAT6, STIM1, SUMO3, SYK, TAGLN, TGFBI, TLR3, TP53I3, TPP1, TRDMT1, UBE2C, ULK3, VEGFA, WIF1, YEATS4, YWHAB

Column: 41598_2025_96711_MOESM1_ESM.xls-Table_S8_GCST90269970-Unnamed_2; 41598_2025_96711_MOESM1_ESM.xls-Table_S9_FinnGen-Unnamed_2
Genes (57): ALDH2, APEX1, ARRB1, ASF1A, ASPH, BIN1, CREG1, DPY30, EGLN1, FGFR3, FIS1, FOXO3, GDF15, GNMT, GRN, HSF1, HTRA1, IGFBP1, IGFBP3, IGFBP7, IL6R, IRAK4, LIMA1, MAP2K1, MAPK9, MCL1, MIF, MMP7, MMP9, NADK, NHEJ1, NUDT5, NUTF2, PAK4, PARK7, PBRM1, PLA2G2A, PLA2R1, PMVK, PYGL, RBP1, RRAS2, S100A6, SAT2, SERPINE1, SFRP1, SMAD1, SPARC, STAT3, STAT6, STIM1, SUMO3, TLR3, TPP1, UBE2C, ULK3, WIF1

Column: 41598_2025_96711_MOESM1_ESM.xls-Table_S10_UKB-Supplemental_Table_10_Causal_effects_of_cell_aging-related_protein_levels_on_endometriosis_in_the_replication_dataset_from_the_UKB_database; 41598_2025_96711_MOESM1_ESM.xls-Table_S10_UKB-Unnamed_23
Genes (112): AGT, AKR1B1, ALDH2, ALKBH3, ALOX15B, ANXA5, APEX1, ARG2, ARPC1B, ARRB1, ASF1A, ASPH, BIN1, BLVRA, CD40LG, CDKN1B, CREG1, CRISPLD2, CTSB, CTSD, CXCL1, DPY30, EGLN1, ENG, EPHA5, FASN, FGFR1, FGFR3, FIS1, FOXO3, G6PD, GAPDH, GDF15, GNMT, GPC3, GRN, HNRNPAB, HSF1, HSPA1A, HSPB1, HTRA1, IGFBP1, IGFBP3, IGFBP7, IL1R1, IL1RN, IRAK4, IRF3, KDR, KL, LAYN, LGALS3, LIMA1, MAD1L1, MAP2K1, MAPK12, MAPK9, MCL1, MDH1, MDK, MIF, MMP7, MMP9, MST1, MTHFD2, NADK, NHEJ1, NOTCH1, NQO1, NTN4, NUDT5, NUTF2, PAK4, PARK7, PBRM1, PEBP1, PIK3CA, PIR, PLA2G2A, PLA2R1, PMVK, PSMB1, PYGL, RAD23B, RBP1, RRAS2, RRM2B, S100A6, SAT2, SERPINE1, SFRP1, SIRT3, SMAD1, SPARC, SPHK1, STAT3, STAT6, STIM1, SUMO3, SYK, TAGLN, TGFBI, TLR3, TP53I3, TPP1, TRDMT1, UBE2C, ULK3, VEGFA, WIF1, YEATS4, YWHAB

Column: 41598_2025_96711_MOESM1_ESM.xls-Table_S10_UKB-Unnamed_2
Genes (59): ALDH2, APEX1, ARRB1, ASF1A, ASPH, BIN1, CREG1, DPY30, EGLN1, FGFR3, FIS1, FOXO3, G6PD, GDF15, GNMT, GRN, HSF1, HTRA1, IGFBP1, IGFBP3, IGFBP7, IL6R, IRAK4, LIMA1, MAP2K1, MAPK9, MCL1, MIF, MMP7, MMP9, NADK, NHEJ1, NUDT5, NUTF2, PAK4, PARK7, PBRM1, PIR, PLA2G2A, PLA2R1, PMVK, PYGL, RBP1, RRAS2, S100A6, SAT2, SERPINE1, SFRP1, SMAD1, SPARC, STAT3, STAT6, STIM1, SUMO3, TLR3, TPP1, UBE2C, ULK3, WIF1

Column: 41598_2025_96711_MOESM1_ESM.xls-Table_S11_mQTL-eQTL-Unnamed_4; 41598_2025_96711_MOESM1_ESM.xls-Table_S11_mQTL-eQTL-Unnamed_6; 41598_2025_96711_MOESM1_ESM.xls-Table_S11_mQTL-eQTL-Unnamed_27; 41598_2025_96711_MOESM1_ESM.xls-Table_S11_mQTL-eQTL-Unnamed_28
Genes (584): AAK1, ABI3, ABI3BP, ACER2, ACLY, ADCK5, AHR, AKR1B1, AKT1, AKT3, AKTIP, ALDH2, ALDOA, ALKBH3, ALOX15B, ANAPC1, ANXA5, ARF1, ARG2, ARID1A, ARID1B, ARID3A, ARPC1B, ARRB1, ASAH1, ASF1A, ASPH, ASXL2, ATF3, ATF6, ATF7IP, ATG10, ATG12, ATG16L1, ATG7, ATP6V0A2, ATXN10, AURKB, AXL, BAG3, BAZ1A, BCL11B, BCL2, BCL2L1, BCL3, BCL6, BIN1, BIRC5, BLK, BLVRA, BMP4, BMPR2, BMS1, BNIP3L, BRAF, BRD7, BRIP1, BTG1, BTG2, BTG3, BUB1B, CAPNS1, CARM1, CASP2, CAV1, CBS, CBX7, CBX8, CCL2, CCNA2, CCNB1, CCND1, CCND3, CD34, CD82, CDC45, CDC6, CDC7, CDCA2, CDCA4, CDH1, CDK18, CDK2AP1, CDK4, CDK5R1, CDKN1A, CDKN1B, CDKN1C, CDKN2AIP, CEBPB, CEBPG, CENPA, CHAF1B, CHD5, CHEK1, CHUK, CIT, CKB, CLPP, CLU, CNOT6, CNOT6L, CPT1C, CREG1, CRISPLD2, CSNK1A1, CTNNAL1, CTNNB1, CTSB, CTSD, CUX1, CXCL1, CXCR2, CYB5R3, DDAH2, DDB2, DDIT4, DEK, DEPTOR, DHCR24, DHX9, DICER1, DIDO1, DLC1, DMTF1, DNMT3A, DNMT3B, DOT1L, DPP4, DTL, DUSP1, DUSP16, DUSP3, DUSP6, E2F1, E2F3, E2F7, ECT2, EEF1E1, EGLN1, EGR2, EHMT2, EID3, EIF2AK2, EIF2AK3, EIF4E, EIF4EBP1, EIF4G2, ELAVL1, ENDOG, ENG, ENO1, ENTPD7, EPAS1, EPOR, ERBB2, ERCC1, ERRFI1, ESR1, ETS1, ETS2, ETV6, EWSR1, EZH2, FASN, FASTK, FBXO31, FBXO4, FBXO5, FBXW11, FERMT2, FGFR1, FGFR2, FIS1, FLT1, FNTB, FOS, FOXM1, FOXO1, FOXO3, FOXP1, FOXQ1, FSCN1, FXN, FXR1, GADD45G, GAPDH, GDF15, GGCT, GMPS, GNG11, GNMT, GRK4, GRK6, GRN, GSK3A, HAS1, HAUS4, HBP1, HDAC1, HDAC3, HDAC4, HDAC7, HIPK2, HIRA, HIVEP1, HJURP, HK3, HMGA1, HMGB1, HMGCR, HNRNPA1, HNRNPA3, HNRNPAB, HNRNPC, HOPX, HRAS, HSF1, HSP90AA1, HSP90AB1, HSPA2, HSPA5, HSPA9, HSPB1, HTRA1, IFI16, IFNG, IGFBP3, IGFBP7, IL1R1, IL24, IL6, ILF3, IMMT, INCENP, ING1, ING5, INPP4B, IRAK4, IRF1, IRF5, IRF7, ITGB3, ITGB4, ITPK1, ITPKB, ITPR1, ITPR2, ITPR3, ITSN2, JAK2, JUN, KAT5, KCNJ12, KDM1A, KDM2B, KDM4A, KDM4C, KDM5B, KDM6B, KEAP1, KIF11, KIF20A, KIF2C, KIFC1, KL, KLF4, KNDC1, LATS1, LATS2, LAYN, LBR, LCN2, LGALS3, LIMA1, LIMK1, LIN52, LIN54, LIN9, LMNA, LMNB1, LOX, LOXL2, LPAR1, LPAR3, MAD1L1, MAD2L1, MAF, MAGOHB, MAP2K1, MAP2K2, MAP2K3, MAP2K6, MAP2K7, MAP3K14, MAP3K5, MAP3K6, MAP3K7, MAP4K1, MAPK1, MAPK12, MAPK9, MAST1, MATK, MCAM, MCL1, MCM3AP, MCM7, MCRS1, MCU, MDC1, MDK, ME1, ME2, MEF2A, MEIS2, MEN1, MEOX1, METTL14, MIF, MINK1, MKRN1, MME, MMP9, MOB3A, MORF4L1, MTDH, MTHFD2, MTOR, MUC4, MUS81, MVK, MVP, MXD4, MYBBP1A, MYBL2, MYCN, MYLK, NADK, NAMPT, NBR1, NCAPG2, NCAPH2, NDRG1, NDST2, NEDD4, NEK1, NEK2, NEK4, NEK6, NEK9, NF1, NF2, NFE2L2, NFKB2, NFKBIA, NINJ1, NIPA2, NLK, NLRX1, NOLC1, NOTCH1, NOTCH3, NR1H2, NRF1, NSUN2, NTN4, NUAK1, NUAK2, OGG1, OPA1, OXTR, P2RY14, PAK2, PAK4, PAPSS2, PARK7, PARP1, PATZ1, PAX8, PDCD10, PDGFB, PDIK1L, PDZD2, PEBP1, PELP1, PES1, PHGDH, PI4KB, PIK3C2A, PIK3CA, PIK3R5, PIM1, PIN1, PINK1, PINX1, PLD2, PLK1, PML, PMVK, PNPT1, POT1, POU5F1, PPARG, PPARGC1A, PPM1B, PPP1R13B, PPP2R1A, PPP2R5A, PRKCD, PRKCH, PRKD1, PRKD2, PRMT1, PRMT6, PRPF19, PSMB1, PTGS2, PTK2, PTTG1, PURB, PYGL, RACGAP1, RAD23B, RAD51C, RAF1, RAN, RAP1GAP, RASSF1, RASSF4, RB1, RBBP4, RBL2, RBM38, RBPJ, RBX1, RCC1, RECK, RELB, RHOA, RNASEH2A, RNASEH2B, RNASEL, RPL11, RPS14, RPS9, RPTOR, RRAD, RRAS2, RRM1, RRM2B, RTN4, RUNX1, S100A6, SAMHD1, SDC1, SELENBP1, SENP1, SENP7, SERPINB2, SERPINE1, SFN, SFRP1, SGK1, SIAH1, SIK1, SIN3B, SIRT1, SIRT3, SIRT6, SKP2, SLC13A3, SLC16A7, SLC31A2, SLC5A2, SMAD1, SMAD2, SMAD3, SMAD5, SMAD6, SMARCA2, SMARCA4, SMARCB1, SMARCD1, SMG1, SMURF2, SNAI1, SOCS1, SORBS2, SOX4, SOX5, SPARC, SPHK1, SPI1, SPIN1, SPOP, SRC, SREBF1, SRF, SRSF1, STAT1, STAT3, STAT5A, STAT5B, STAT6, STIM1, STK32C, STK40, STUB1, SUMO3, SYK, SYT1, TACC3, TAGLN, TBK1, TBPL1, TERF2, TERT, TFDP1, TFG, TGFB1I1, TGFB2, TGFBI, TGFBR1, TGFBR2, THRB, TIMELESS, TLR10, TLR2, TLR3, TLR4, TMEM9B, TNFSF13, TOM1, TOPBP1, TP53BP1, TP53BP2, TP53I3, TP53INP1, TP63, TPP1, TPX2, TRDMT1, TRIM28, TRPM7, TRRAP, TSC22D1, TTK, TYK2, TYMS, UBE2C, UBE2I, UBE2N, UBE2V1, UBE2V2, UBE3A, UBTD1, ULK3, USP1, USP28, UTP6, VCAN, VDR, VEGFA, VENTX, WEE1, WIPI1, WNT16, WRN, WSB1, WWP1, XAF1, XPC, XPO1, YEATS4, YPEL3, YWHAB, YWHAZ, YY1, ZEB1, ZMAT3, ZMYND11, ZNF148, ZNF217

Column: 41598_2025_96711_MOESM1_ESM.xls-Table_S12_eQTL-pQTL-Supplemental_Table_12_The_full_content_of_the_SMR_analysis_for_association_between_eQTLs_and_pQTLs; 41598_2025_96711_MOESM1_ESM.xls-Table_S12_eQTL-pQTL-Unnamed_2; 41598_2025_96711_MOESM1_ESM.xls-Table_S12_eQTL-pQTL-Unnamed_4; 41598_2025_96711_MOESM1_ESM.xls-Table_S12_eQTL-pQTL-Unnamed_27; 41598_2025_96711_MOESM1_ESM.xls-Table_S12_eQTL-pQTL-Unnamed_28
Genes (219): ABCC6, AKR1B1, AKT1, ALDH2, ALKBH3, ALOX15B, ANXA5, APEX1, ARF1, ARID1A, ARPC1B, ARRB1, ASAH1, ASF1A, ASPH, ATF6, ATG7, AURKB, BAG3, BECN1, BIN1, BLK, BLVRA, BMP4, BMPR2, BNIP3L, BTG2, CAPNS1, CBS, CBX7, CDH1, CDK2AP1, CDK5R1, CDKN1A, CDKN1B, CDKN2B, CEBPB, CEBPG, CHEK1, CKAP2, CKB, CLPP, CLU, CREG1, CRISPLD2, CTSB, CTSD, CXCL1, CYB5R3, DDIT4, DPP4, DPY30, DUSP16, DUSP3, DUSP6, EGLN1, EHMT2, EID3, EIF4E, EIF4G2, ENG, ENO1, EPOR, ERCC1, ETS2, FASN, FGFR1, FGFR2, FIS1, FLT1, GAPDH, GDF15, GNG11, GNMT, GRN, GSK3B, HIF1A, HMGB1, HMGCR, HNRNPA1, HNRNPAB, HOPX, HRAS, HSF1, HSP90AA1, HSPA5, HSPB1, HTRA1, IFI16, IGFBP3, IGFBP7, IL1R1, IL1RN, IL24, ILK, ING1, IRAK4, IRF3, ITGB3, JAK2, JUN, KL, LCN2, LGALS3, LIMA1, LOXL2, LRRK2, MAD1L1, MAD2L1, MAGOHB, MAP2K1, MAP2K2, MAP2K3, MAP4K1, MAPK1, MAPK14, MAPK9, MAPKAPK5, MATK, MCL1, MDH1, MDM2, MIF, MMP9, MST1, MTHFD2, MYC, NADK, NAMPT, NBR1, NDRG1, NFKBIA, NOTCH1, NQO1, NUDT5, PAK4, PARK7, PARP1, PBRM1, PDCD4, PDGFB, PEA15, PEBP1, PES1, PHGDH, PIK3C2A, PIK3CA, PIM1, PIN1, PMVK, PPARGC1A, PPP2R1A, PPP2R5A, PSMA2, PSMB1, PSMB5, PTEN, PTGS2, PTK2, PTPN1, PYGL, RAD23B, RAF1, RAN, RAP1GAP, RB1, RBL1, RBL2, RBM39, RPS6KB1, RRAS2, RRM1, RRM2B, S100A6, SAMHD1, SAT2, SENP7, SERPINE1, SFN, SFRP1, SIRT3, SMAD1, SMAD2, SMAD3, SPARC, SPHK1, SRC, STAT1, STAT3, STAT6, STIM1, SUMO2, SUMO3, SYK, TAGLN, TBK1, TBPL1, TGFB2, TGFBI, TGFBR2, TLR2, TLR3, TLR4, TOPBP1, TP53I3, TPP1, TRDMT1, TXN, TYK2, UBE2C, UBE2I, UBE2N, ULK3, USP28, VDR, VEGFA, WWP1, YEATS4, YWHAB

Column: 41598_2025_96711_MOESM1_ESM.xls-Table_S12_eQTL-pQTL-Unnamed_6
Genes (112): ALDH2, APEX1, ARF1, ARRB1, ASF1A, ASPH, ATF6, ATG7, AURKB, BAG3, BECN1, BIN1, BLK, BTG2, CBS, CBX7, CDKN2B, CEBPB, CEBPG, CHEK1, CKAP2, CREG1, DDIT4, DPP4, DPY30, DUS3L, EGLN1, EHMT2, EID3, EPOR, ERCC1, ETS2, FIS1, GDF15, GNMT, GRN, HMGB1, HSF1, HTRA1, IGFBP3, IGFBP7, IL24, IL6R, ING1, IRAK4, JAK2, JUN, LIMA1, LRRK2, MAGOHB, MAP2K1, MAPK14, MAPK9, MATK, MCL1, MDM2, MIF, MMP9, MYC, NADK, NAMPT, NBR1, NDRG1, NUDT5, PAK4, PARK7, PBRM1, PDCD4, PEA15, PHGDH, PIM1, PIN1, PMVK, PTGS2, PTK2, PYGL, RAF1, RAN, RBL1, RBM39, RRAS2, RRM1, S100A6, SAT2, SENP7, SERPINE1, SFRP1, SMAD1, SMAD2, SMAD3, SPARC, SRC, STAT1, STAT3, STAT6, STIM1, SUMO2, SUMO3, TBK1, TBPL1, TCEAL1, TLR2, TLR3, TLR4, TPP1, TYK2, UBE2C, UBE2I, UBE2N, ULK3, VDR, WWP1

Column: 41598_2025_96711_MOESM1_ESM.xls-Table_S13_Tissue_level-Supplemental_Table_13_The_associations_between_tissue-specific_gene_expression_and_endometriosis_risks; 41598_2025_96711_MOESM1_ESM.xls-Table_S13_Tissue_level-Unnamed_2; 41598_2025_96711_MOESM1_ESM.xls-Table_S13_Tissue_level-Unnamed_23
Genes (15): ATG10, CBS, CDC25A, CHAF1B, FIS1, GRK4, HAUS4, MAPK12, MIF, NSUN2, RBL2, RRM1, TRDMT1, YEATS4, YPEL3
